Paper: PMC10319589
Gene lists read by software from the paper's tables and supplementary files (Rummagene). Names were converted to human gene symbols, whatever the organism studied; row order is not kept.

Column: OncolRes-31-28791-s001.doc-1-Description
Caption: Overlapped genes obtained from intersection of RNA-seq and ChIRP-seq dataset
Genes (32): ADAR, CS, CYCS, DENR, DHX36, DHX9, ELAVL1, HMGB3, HNRNPC, HNRNPF, HNRNPH1, HNRNPU, IGF2BP1, ILF2, ILF3, LIMA1, MSN, NPM1, PABPC3, PCBP2, PKM, PWP1, RAN, RPL11, RPS19, RPS20, RPS3A, SRP14, STAU1, SUB1, YBX1, YBX3

Column: OncolRes-31-28791-s001.doc-2-Table_S3_DE-genes_regulated_by_ASO-LLNLR-299G3_1
Caption: Overlapped genes obtained from intersection of RNA-seq and ChIRP-seq dataset
Genes (814): ABCA6, ABCA9, ABCC12, ABCC2, ABCG5, ABO, ACRBP, ACTA1, ACTL7B, ACTN3, ACY1, ADAM20, ADAM30, ADAM32, ADAMTS4, ADCY10, ADGRG3, ADGRV1, ADHFE1, ADRA2B, AGBL2, AGER, AIPL1, AKAP3, ALB, ALDH8A1, ALLC, ALPK3, AMER2, AMHR2, AMPD1, ANGPTL6, ANKRD31, ANKRD34A, ANKRD61, AOC3, APOA1, APOA4, APOL4, ARC, ARHGAP30, ARHGAP9, ARID3C, ARL13A, ART4, ASB14, ASB2, ASB5, ASGR1, ASGR2, ASIC4, ASPN, ASTL, ATP1A2, ATP2A1, AVIL, AXDND1, AZU1, B3GALT4, B4GALNT2, BAAT, BAIAP2L2, BCL2L15, BEST2, BHLHE41, BNIPL, BTBD16, BTLA, C11orf65, C11orf86, C11orf91, C17orf78, C19orf38, C19orf84, C1orf162, C1orf54, C2, C20orf204, C3orf22, C4B, C5AR1, C5AR2, C8G, CA5A, CABP4, CABP5, CABP7, CACNA1B, CAMKV, CAPN11, CARMIL2, CASS4, CATSPER3, CATSPER4, CBLL2, CBLN3, CCDC116, CCDC13, CCDC166, CCDC17, CCDC62, CCDC74B, CCDC89, CD101, CD1A, CD226, CD7, CD79A, CDHR2, CDHR4, CDHR5, CDKL4, CEACAM16, CEL, CELA1, CELA2A, CEP295NL, CETP, CFAP141, CFAP157, CFAP65, CFAP70, CFAP90, CFAP97D1, CFAP97D2, CHD5, CHGA, CHRM4, CHRM5, CHRNA10, CHRNA4, CHRNB2, CIB4, CIDEA, CIMAP3, CKM, CLCA2, CLCN1, CLDN11, CLDN6, CLEC10A, CLEC18A, CLEC18B, CLEC1A, CLEC7A, CNBD2, CNGA4, CNTD1, COL20A1, COL21A1, COL2A1, COLEC11, CORIN, CPA5, CPLX3, CPN2, CPNE9, CRX, CRYBB2, CSPG5, CSRNP3, CTCFL, CTRB1, CTRB2, CTRC, CTRL, CUBN, CUZD1, CXCL2, CXCL3, CXCL8, CXCR4, CYP27C1, CYP2C18, CYP2C19, CYP2C8, CYP2D6, CYP2E1, DACT3, DCAF4L1, DCDC2C, DCN, DCST1, DDC, DDR2, DLK1, DLL4, DLX2, DNAH10, DNAH11, DNAH12, DNAH17, DNAH2, DNAJB8, DNAJC28, DPEP1, DPEP2NB, DPRX, DRC11L, DRC7, DRICH1, ECM2, EFCAB8, EFHB, EFNA2, EGR2, EGR4, EID3, ELANE, ELAVL3, EMC10, ENDOU, EPHX3, ERICH4, ESAM, ESPNL, ESR2, ETV3L, EVI2A, F10, F11, F2, F2RL3, FAM177B, FAM186A, FAM186B, FAM194C, FAM209A, FAM209B, FAM228A, FAT3, FAXDC2, FBLL1, FBXL22, FBXO24, FBXW10, FBXW10B, FCN2, FERMT3, FFAR3, FGF21, FGF6, FITM1, FNDC7, FOS, FOSB, FOXD4, FOXD4L1, FOXD4L3, FOXD4L4, FOXD4L5, FOXD4L6, FOXE3, FOXL3, FREY1, FRMD7, FRZB, FSCN3, FSD2, G6PC1, GABRR1, GADD45B, GADD45G, GAL3ST1, GARIN1B, GARIN2, GARIN4, GARIN5B, GCKR, GCM1, GCNA, GDF9, GDPD2, GDPD4, GFRA3, GH1, GHRL, GIMAP8, GIPC3, GJD4, GLT6D1, GLYATL3, GNAT1, GNB3, GNLY, GOLGA6A, GOLGA6B, GOLGA8O, GP5, GP6, GPBAR1, GPHB5, GPR132, GPR25, GPR4, GPR52, GPR83, GPR84, GPRC5D, GPT, GREM1, GRK1, GRK7, GRM2, GRP, GSC2, GSDMA, GSG1L2, GSX2, GUCA2A, GYS2, H2AC17, H2BC10, H2BC6, H2BC7, H3C1, H3C3, H3C8, HAL, HAMP, HAPLN4, HCLS1, HDC, HEY1, HGFAC, HIC1, HIPK4, HK3, HLA-DPB1, HMCN2, HORMAD2, HOXA2, HOXB1, HRC, HRH3, HSF5, HSFX2, HSPB7, HTRA4, HUS1B, ICAM4, ID2, IFFO1, IFNA6, IHH, IL13, IL16, IL17B, IL20RB, IL2RB, IL31, IL4I1, IL6, IMPG2, INHBC, INSL4, INTS6L, IQCN, ISM1, ITGA10, ITGB7, ITIH4, KCNE4, KCNH4, KCNN3, KIF17, KIF25, KIF5A, KIRREL2, KISS1R, KLF1, KLF17, KLHL31, KLHL40, KLK14, KLKB1, KLLN, KLRC2, KNCN, KRT1, KRT14, KRT2, KRT3, KRT31, KRT33A, KRT36, KRT38, KRT4, KRT6B, KRT72, KRT73, KRT74, KRT76, KRT77, KRT78, KRT79, KRT9, KRTAP4-12, KRTDAP, LAG3, LAX1, LCN12, LCNL1, LCT, LDB3, LDHAL6A, LDHAL6B, LDHC, LDLRAD4, LEFTY1, LEKR1, LGALS4, LGALS9, LGSN, LHX3, LIN28A, LNP1, LOC102724474, LOC102724594, LOC105376335, LOC107986982, LOC112268119, LOC400499, LPXN, LRCOL1, LRGUK, LRIT3, LRRC14B, LRRC15, LRRC43, LRRN4CL, LRTM2, LRTM3, LSMEM2, LST1, LTA, MAFB, MAK, MAP7D2, MAS1, MASP1, MASP2, MATK, MATN4, MC5R, MCHR1, MEFV, MEIG1, MEIOB, MEIOC, MEIOSIN, MEX3B, MFAP4, MICAL2, MIP, MLIP, MLNR, MMP12, MMP25, MOBP, MOV10L1, MPIG6B, MPP4, MPZ, MRC1, MRLN, MSH4, MT1A, MT1H, MUC13, MUC17, MUC2, MUC20, MUC21, MUC8, MUCL3, MYB, MYBPC3, MYBPHL, MYH11, MYH3, MYH7B, MYLK2, MYO1A, MYO1G, MYO1H, MYOCOS, MYOM1, MYOZ3, N4BP2L1, NACAD, NANOS3, NCKAP1L, NEK10, NGFR, NHLH1, NIM1K, NKAPL, NLGN3, NLRP12, NOSTRIN, NPC1L1, NPHS1, NPIPA7, NPIPB11, NPIPB13, NPIPB2, NPIPB6, NR1D1, NR4A2, NR4A3, NR5A1, NRBP2, NRIP3, NTRK1, NUP210L, NWD2, OIT3, OPALIN, OPN5, OR10H1, OR13A1, OR1F1, OR2C1, OR4D1, OR5AU1, OR6J1, OR7D2, ORM1, ORM2, OSM, OTOP1, OVCH1, OVGP1, PADI3, PATL2, PCDHB10, PCDHB7, PCDHGA8, PDE4C, PDE6G, PECAM1, PERM1, PEX39, PHKG1, PIERCE2, PIWIL3, PKLR, PLA2G2F, PLA2G4B, PLA2G4C, PLA2G4E, PLB1, PLCD4, PLD4, PLEKHD1, PLIN5, PLSCR2, PLVAP, PNLDC1, PODN, POU2F2, POU3F1, POU4F1, POU5F2, PPEF2, PPP1R27, PRAM1, PRDM1, PRDM12, PRDM14, PRODH, PROX1, PROZ, PRPH, PRR23E, PRR35, PRR4, PRRT1B, PSG11, PSG2, PSG4, PSG7, PTCH2, PTPN22, PTX3, PVALEF, PXT1, PYGM, PZP, RAB33A, RAB40A, RAB40AL, RAB44, RAD51AP2, RAD9B, RAPSN, RASD1, RASIP1, RASL10A, RCN3, REC8, REELD1, RELN, RENBP, RHOH, RIIAD1, RLN3, RNASE13, RND1, RNF112, RNF212, RNF212B, ROPN1L, RP1, RPGRIP1, RPL3L, RPS6KL1, RRH, RSPH10B, RSPH4A, RSPH6A, RSPH9, RTP2, S1PR4, SAA2, SACK1C, SACK1E, SAG, SAP25, SARM1, SBSN, SCARF1, SCG2, SCN4A, SCNN1G, SCRT1, SCUBE2, SELPLG, SEMA3G, SEMA4A, SEMG1, SEPTIN12, SERINC4, SERPINB9, SERPINC1, SERPIND1, SGCA, SH2D4B, SH2D6, SHISA7, SHLD3, SIGLEC11, SIGLEC16, SIK1, SIX3, SLC22A1, SLC22A13, SLC22A14, SLC25A34, SLC26A7, SLC27A5, SLC28A1, SLC30A10, SLC35D3, SLC35G5, SLC39A12, SLC39A2, SLC44A4, SLC44A5, SLC4A1, SLC5A11, SLC5A5, SLC6A13, SLC6A3, SLC6A4, SLC7A3, SLC7A9, SLC8A2, SLC8A3, SLFN11, SLFN14, SLFNL1, SLX1B, SMIM41, SNAI1, SNX31, SPACDR, SPATA22, SPATA31H1, SPATA32, SPDEF, SPDYA, SPDYE21, SPEGNB, SPEM2, SPEM3, SPI1, SPIB, SPMAP1, SPMIP1, SPOCK2, SRARP, SRD5A2, SRL, SRRM5, SSMEM1, SSTR3, SSUH2, STAB1, STAC3, STAR, STARD5, STEAP4, STPG3, STPG4, STX19, SULT1A4, SUMO4, SYNPO2, SYT4, SYT5, TAC3, TAGLN3, TAMALIN, TARM1, TAS1R2, TAT, TBC1D26, TBX21, TCAP, TCIM, TDRD12, TEK, TEKT2, TENT5C, TERB1, TEX101, TEX14, TEX29, TEX35, TF, TG, TGM4, THBS2, THRSP, THSD8, TM4SF18, TMEM119, TMEM150B, TMEM151B, TMEM204, TMEM225B, TMEM236, TMEM240, TMEM31, TMEM74, TMEM81, TMEM88, TMEM95, TMOD4, TMPRSS11B, TMPRSS9, TNF, TNFRSF4, TNFSF14, TNFSF18, TNFSF4, TNNI1, TNNI2, TPPP, TRANK1, TRIM59, TRIM67, TRIM72, TSGA10IP, TSPO2, TSSK2, TTBK1, TTLL10, TUBB1, TXNDC2, U2AF1, UBAP1L, UCN, UCP3, UNCX, UPK1B, USP50, USP6, UTS2B, VHLL, VWCE, WDR49, WDR86, WDR87, WDR97, WFIKKN1, WFIKKN2, WNT9B, ZAN, ZBP1, ZDHHC11B, ZDHHC19, ZFP3, ZFR2, ZNF404, ZNF501, ZNF546, ZNF547, ZNF560, ZNF709, ZNF750, ZNF799

Column: OncolRes-31-28791-s001.doc-4-Gene_Name
Caption: Overlapped genes obtained from intersection of RNA-seq and ChIRP-seq dataset
Genes (1293): ABCA1, ABCG1, ABLIM2, ABO, ABR, ACACA, ACOX3, ACTB, ACTN1, ACTR3B, ACTR3C, ACTRT2, ACY3, ADAM11, ADAMTS16, ADAMTSL2, ADAP1, ADARB2, ADCK5, ADCY1, ADCY2, ADCY8, ADGRA1, ADGRB1, ADORA2A, ADRA2C, ADRM1, ADSS1, AEBP1, AGBL5, AGK, AGO2, AGRN, AHRR, AIFM3, AJAP1, AJM1, AK1, AKAP7, AKAP8, ALDH16A1, ALDH3A2, ALPL, ALX4, AMDHD2, AMZ1, ANGPTL2, ANKLE1, ANKLE2, ANKRD10, ANKRD60, ANKRD62, AP2A1, AP3D1, AP5Z1, APBA2, APC2, APCDD1L, APOBEC3H, APRT, AQP1, ARAP1, ARC, ARG1, ARHGAP12, ARHGAP22, ARHGAP23, ARHGAP27, ARHGAP33, ARHGAP42, ARHGEF1, ARHGEF10, ARHGEF10L, ARHGEF16, ARHGEF17, ARHGEF18, ARHGEF19, ARHGEF25, ARID3A, ARL14EP, ARPC4, ASB1, ASB7, ASIC3, ASIC4, ASL, ASPSCR1, ATAD2B, ATAD3A, ATAD3B, ATAD3C, ATF3, ATP9A, ATP9B, AURKAIP1, AVP, AXIN1, AZU1, B3GALT5, B3GNT3, B3GNT7, BAGE, BAIAP2, BAIAP2L2, BAP1, BBC3, BCAM, BCAR1, BCAT2, BCL10, BCL9L, BFAR, BFSP2, BHLHE23, BICRA, BIRC7, BRAT1, BRD9, BRF1, BRIP1, BRPF1, BRPF3, BRSK1, BRSK2, BST1, BTBD2, C10orf105, C12orf57, C13orf46, C14orf132, C17orf67, C19orf12, C19orf18, C19orf33, C1QL4, C1QTNF12, C1QTNF8, C1orf159, C1orf226, C20orf144, C21orf140, CABLES2, CABP2, CABP4, CABP7, CACNA1I, CACNB1, CACNB3, CACNG6, CADPS2, CALY, CAMK2B, CAMTA1, CARS1, CARS2, CASKIN1, CASQ1, CASZ1, CBFA2T3, CBS, CBX4, CCDC117, CCDC127, CCDC154, CCDC183, CCDC188, CCDC57, CCDC85B, CCDC85C, CCN2, CCND1, CCNL2, CCZ1B, CD160, CD248, CD300A, CD63, CD7, CD79B, CDC16, CDC34, CDC42BPG, CDC7, CDH4, CDK1, CDK18, CDK2AP1, CDK2AP2, CDK5, CDK9, CDT1, CDYL2, CEBPA, CEBPZOS, CELSR1, CENPF, CEP164, CEP19, CEP72, CES5A, CFAP46, CFAP74, CFD, CHCHD10, CHCHD4, CHD5, CHERP, CHID1, CHMP1A, CHMP4B, CHMP7, CHRM3, CHRNA4, CHST12, CHST8, CHSY1, CIC, CIDEC, CIMAP1C, CIMIP1, CKMT2, CLASRP, CLCF1, CLCN6, CLDN18, CLDN4, CLDN5, CLEC2L, CLEC4G, CLIP2, CNIH2, COL11A2, COL1A1, COL20A1, COL22A1, COL6A2, COL9A3, COMP, COMT, COPS9, COQ8A, CORO2A, COX6B2, CPAMD8, CPNE7, CRB2, CREB3L1, CREB5, CROCC, CRYAA, CRYGN, CSF2RB, CSF3R, CSMD1, CSNK2A3, CTAGE8, CTBP1, CTNND2, CTSZ, CTTN, CUL4A, CUL7, CWH43, CYB561, CYP11B2, CYP21A2, CYP2W1, CYP4F8, CYTH1, CYTH2, DAAM2, DACT2, DAGLA, DCAF5, DCAF8, DDX51, DENND2A, DENND4B, DGCR6L, DLG5, DLGAP1, DLX4, DNAJB12, DNAJB6, DNMT3A, DOCK1, DOK1, DPEP1, DPF1, DPM2, DPYSL4, DPYSL5, DRC11, DRC11L, DTX3, DUSP1, DUSP15, DUSP22, DUSP9, DUX4, DVL1, DYRK1A, DYSF, ECHS1, ECI2, EDF1, EDN2, EDN3, EEF1A2, EFNA1, EFNB1, EGFLAM, EGFR, ELF1, ELFN1, ELN, EMX1, ENAH, ENTREP3, EPN1, EPPK1, EPS8L1, ERBB2, ERF, ETAA1, ETS2, ETV3, EVI5L, EVL, EXD2, EXD3, EXOC2, EXOC3L2, EXTL3, F7, FAAP20, FABP3, FAM107B, FAM13C, FAM163B, FAM171A2, FAM186A, FAM193A, FAM20C, FAM241B, FAM25G, FAM3B, FAM53A, FASN, FBLIM1, FBLN2, FBRSL1, FBXL16, FBXO46, FCER1G, FCGR2A, FEM1B, FGF3, FGFRL1, FGR, FIBCD1, FKBP4, FKBP6, FLOT1, FLOT2, FNDC10, FNDC11, FOSL2, FOXN3, FOXO6, FOXQ1, FRG2B, FSCN1, FTL, FUT7, FXYD5, FZD2, FZR1, GAA, GAB4, GABPB2, GABRP, GADD45A, GADD45B, GAGE12F, GAGE2B, GAK, GAL, GALE, GALNT16, GALNT9, GAMT, GARIN5B, GATA5, GATAD2B, GCGR, GDF2, GDPD5, GET4, GFUS, GFY, GGACT, GGT5, GINS2, GIT1, GJD3, GLCE, GLI4, GMEB2, GMPR, GNA15, GNAS, GNB1, GNB1L, GNG13, GNG4, GNG7, GNPDA2, GNPTG, GOLGA6A, GOLGA6L1, GOLGA6L6, GOLGA6L7, GOLGA8J, GOLGA8N, GOLGA8Q, GOLGA8R, GOLGA8T, GP1BB, GPC1, GPD2, GPR146, GPR35, GPR39, GPSM1, GPX4, GRAMD4, GRB10, GRID2IP, GRIN1, GRK5, GRM4, GRTP1, GSTT2B, GTF2IRD1, GTF3A, GTPBP3, GUCD1, GZMB, GZMM, H2BC13, H3-3B, HAAO, HACL2, HAUS3, HAUS8, HDDC2, HDGF, HDGFL2, HDHD5, HECTD4, HES3, HES4, HIC2, HID1, HIF3A, HIPK4, HIRA, HIVEP3, HJURP, HMG20B, HOXA1, HPCAL1, HPD, HS3ST5, HS3ST6, HS6ST1, HSD17B14, HSD3B7, HSDL1, HSFX1, HSPB1, HSPBAP1, ICA1, IDI1, IER2, IER5L, IGFBP3, IGFN1, IL12RB1, IL17C, IL27, IL27RA, IL2RB, ING1, ING4, INPP4A, INPP5A, INTS1, INTS11, IPO5, IQANK1, IQSEC1, IQSEC3, IRF1, IRF4, IRX1, JDP2, JMJD1C, JMJD7-PLA2G4B, JPH3, JPT2, JUP, KANK1, KASH5, KCNAB2, KCNC3, KCNE1, KCNG2, KCNH6, KCNK9, KCNMA1, KCNN3, KCNQ2, KCNQ4, KCNT1, KCTD15, KDM4B, KDM6B, KDM8, KHDC4, KIAA1671, KIF1A, KIF21B, KIFBP, KLF16, KLF2, KLHDC4, KLHL17, KLHL22, KLHL26, KLHL29, KMT5A, KMT5C, KNDC1, KPNA2, KPRP, KRT14, KRT15, KRT80, KSR2, KXD1, LAMA5, LAMTOR4, LBR, LCN2, LCN9, LEPR, LFNG, LGALSL, LGR6, LHFPL7, LHX3, LHX9, LIME1, LINGO1, LMNB1, LMNB2, LMO4, LMX1B, LNPEP, LOC102723475, LOC389831, LPCAT1, LRRC14B, LRRC20, LRRC25, LRRC27, LRRC37A3, LRRC4B, LRRC74B, LRRC8A, LSM14B, LYPD8, LYSMD4, MAD1L1, MAGEA4, MAGEA6, MAN2B2, MAP3K6, MAP4K1, MAPK14, MAPK15, MASP1, MATR3, MAVS, MCF2L, MCHR1, MCM7, MCRIP1, MDFI, MDM4, MEGF6, METRN, METRNL, MFN2, MFNG, MICAL3, MICALL2, MIMS1, MISP, MKNK2, MLF1, MMEL1, MMP10, MMP12, MMP17, MMP23B, MMP8, MOCS1, MRM1, MRM3, MROH2A, MROH5, MROH6, MRPL20, MRPL36, MRPL4, MRPS18A, MS4A10, MSH6, MSRB1, MST1R, MTM1, MUC1, MUC12, MUC2, MUC3A, MUC4, MUC5AC, MVB12A, MVK, MXRA8, MYADM, MYBPC3, MYEOV, MYH10, MYH11, MYH14, MYL10, MYL12A, MYL6, MYLK3, MYMK, MYO1G, MYO7A, MYOM3, MYT1L, NACA, NALCN, NAPRT, NATD1, NAXD, NBPF8, NCAN, NCCRP1, NCF1, NCOR2, NCR1, NCSTN, NDC1, NDE1, NDST2, NDUFA11, NDUFA3, NDUFA8, NDUFAF8, NDUFB10, NDUFS6, NECAB2, NECAB3, NECTIN1, NEUROG3, NFATC1, NFATC4, NFKBID, NHLRC4, NIBAN2, NIFK, NKAIN4, NKD2, NKX6-2, NOD1, NOL11, NOP14, NOS3, NOTCH2NLR, NOTUM, NPAS1, NPBWR2, NPC1L1, NPS, NPTX1, NPY, NPY4R, NR1H3, NR2E3, NRARP, NRBF2, NRXN3, NSG2, NSUN5, NT5C1A, NTMT1, NTN1, NTN5, NTNG2, NTRK1, NTSR1, NUDT14, NUDT16L1, NUMBL, NUP210, NUTM2A, NUTM2E, NXNL2, NYAP1, OLFM2, OMP, OPN1MW3, OPRL1, OR11H1, OR1D5, OR1N1, OR4F21, OR4F3, OSBPL9, OTOF, P2RX1, P2RX6, PACRGL, PAIP1, PAK4, PALD1, PALM3, PANK4, PANX2, PARK7, PARP12, PAX7, PCBD1, PCBD2, PCDH1, PCDH20, PCGF5, PCMTD1, PCMTD2, PCNX3, PDCD1, PDCD2L, PDCD6, PDE1C, PDE2A, PDE6G, PDGFA, PDGFB, PDIA2, PDIA6, PDPR, PDXK, PEAK3, PEAR1, PECAM1, PEPD, PEX10, PGA3, PGA4, PGA5, PGAM2, PGAP6, PHF19, PHKG2, PHLDA2, PHLDA3, PHLDB1, PHOSPHO1, PHPT1, PIAS4, PIK3CD, PIM3, PISD, PITPNB, PITPNM3, PIWIL1, PKD1L1, PKM, PKP3, PLCH2, PLCXD1, PLD3, PLEC, PLEKHA7, PLEKHG2, PLEKHG4B, PLEKHG5, PLEKHG6, PLEKHM2, PLEKHN1, PLOD3, PLXNA4, PLXNB2, PLXNB3, PMEPA1, PNKP, PNPLA7, PODNL1, POLD2, POLM, POLR2J, POLR2J2, POLR2J3, POM121L12, POMK, POP4, POTEG, POTEH, PPARG, PPFIA3, PPFIA4, PPIL2, PPL, PPM1F, PPM1K, PPP2R2C, PRELID3A, PRG4, PRICKLE1, PRKAG2, PRKAR1B, PRKCZ, PRKD2, PRR12, PRR20A, PRR20B, PRR20C, PRR20D, PRR20E, PRSS38, PRSS55, PSCA, PSMA4, PSMB1, PSMG4, PTCH2, PTGER1, PTGIS, PTP4A3, PTPN6, PTPRH, PTPRN2, PTTG1IP, PUS1, PXDN, PXMP2, PXN, PYCR1, QRFP, QSOX2, QTGAL, RAB11FIP3, RAB1A, RAB26, RAB31, RAB36, RAB3D, RAB3IL1, RAB40B, RAB40C, RAB43, RAB4B, RABGEF1, RAC2, RAMP3, RANBP1, RASA3, RASA4B, RASD1, RASD2, RASGEF1A, RASL10B, RB1, RBBP8NL, RBFOX1, RBFOX3, RBM4B, RECQL4, RELB, RELT, RER1, RET, RFLNA, RFPL3, RFXANK, RGPD5, RHOF, RHOU, RHPN1, RIF1, RIMBP2, RIMBP3, RIMBP3B, RIMBP3C, RIMS4, RIN2, RIN3, RING1, RIPK4, RLIM, RNASE2, RNF213, RNF220, RNF223, RPEL1, RPL13A, RPL38, RPL8, RPS21, RPS26, RPSA, RPUSD1, RRAS, RSPH10B, RSPH10B2, RSPH14, RTEL1, RTL10, RTN4R, RXRA, RYR1, S100A1, S100A16, S100A6, S100A7A, SALL2, SAMD11, SAMD14, SAMD4A, SAP130, SARDH, SATB1, SBK1, SBK2, SBNO2, SCAF4, SCAI, SCARB1, SCART1, SCGB2B2, SCIN, SCML4, SCRN1, SCRN2, SCRT1, SCX, SDCCAG8, SDF2L1, SDK1, SDK2, SEC22B, SECISBP2, SEMA3C, SEPTIN5, SEPTIN7, SEPTIN9, SERINC2, SERPINH1, SERTAD1, SETD1B, SEZ6L2, SFTPA1, SFTPB, SGPL1, SGSM1, SH2B2, SH2D3C, SH3BP1, SH3GLB2, SH3TC1, SHANK1, SHH, SHISA4, SIAH2, SIN3B, SIRAL2, SIVA1, SKI, SLAMF6, SLC12A7, SLC13A3, SLC17A9, SLC19A1, SLC1A3, SLC1A5, SLC1A7, SLC22A31, SLC25A1, SLC25A42, SLC25A6, SLC29A3, SLC29A4, SLC2A10, SLC2A4RG, SLC30A3, SLC34A3, SLC35E2B, SLC45A1, SLC45A3, SLC47A1, SLC4A5, SLC50A1, SLC52A2, SLC66A2, SLC6A18, SLC6A3, SLC6A4, SLC7A10, SLC7A4, SLC9A3, SLCO3A1, SMAD6, SMG6, SMIM24, SMN1, SMOC2, SNAI1, SND1, SNED1, SNORC, SNRPD2, SNRPD3, SNTA1, SNX29, SNX8, SOCS1, SOCS5, SORBS1, SORCS2, SOS1, SOWAHC, SOX18, SOX8, SPACA6, SPACA7, SPACDR, SPATA2L, SPATA31A1, SPATA31A3, SPATA31A6, SPATA31E1, SPATA32, SPATC1, SPDYE11, SPDYE8, SPHK1, SPOCK2, SRC, SRCIN1, SRD5A1, SSBP3, SSBP4, SSNA1, SSTR5, SSUH2, ST3GAL1, ST6GALNAC4, STAP2, STARD3, STAU2, STH, STK32C, STMN1, STPG3, STX10, SULF2, SULT2B1, SUN1, SUN2, SURF2, SUSD2, SYDE2, SYN3, SYNE4, SYNGR1, SYNM, SYNPO2L, SYT15, SYT2, TAB1, TAGLN2, TALDO1, TANGO2, TAOK3, TARS1, TAS1R3, TBC1D22A, TBC1D3C, TBC1D3D, TBC1D3E, TBC1D3G, TBC1D3H, TBC1D3I, TBC1D3K, TBKBP1, TBX1, TCAF1, TCAF2, TCEA2, TELO2, TERT, TFAP4, TFCP2L1, TFDP1, TFPI, TFR2, THAP4, THBS2, THOC6, THTPA, TIGD5, TIMP3, TLR10, TLR5, TM7SF2, TM9SF4, TMEM106C, TMEM114, TMEM120B, TMEM121, TMEM121B, TMEM130, TMEM131, TMEM135, TMEM139, TMEM150B, TMEM163, TMEM184A, TMEM191B, TMEM191C, TMEM240, TMEM250, TMEM255B, TMEM259, TMEM273, TMEM52, TMEM92, TMSB10, TNFRSF12A, TNFRSF18, TNFRSF25, TNFRSF4, TNFRSF6B, TNFSF9, TNIP2, TNK2, TNNT2, TNRC18, TNS3, TOLLIP, TOP1MT, TOP3B, TOR4A, TP73, TPCN2, TPGS1, TPO, TPPP, TPPP3, TPSD1, TRAF3IP3, TRAF4, TRAF7, TRAP1, TRDMT1, TRIM2, TRIM29, TRIM46, TRIM58, TRIM71, TRIO, TRIP6, TRIT1, TRPM2, TRPT1, TSKU, TSLIG1, TSPAN15, TSPAN4, TSPAN9, TTC34, TTC7A, TTLL1, TTLL10, TTLL3, TTLL8, TTYH3, TUBA8, TUBB2A, TUSC1, TXN2, TXNRD2, UBAC1, UBALD1, UBE2G2, UBE2I, UBE2V1, UBE3C, UBQLN4, UCKL1, ULK1, UNC93B1, UNCX, UPK3BL1, UPK3BL2, USE1, USP24, USP35, UTS2, UTS2R, VAC14, VASN, VASP, VAV2, VAX2, VIPR2, VMA22, VOPP1, VPREB1, VPS29, VPS33B, VPS37D, VWA2, WDR1, WDR18, WDR5, WFDC3, WNT11, WNT2B, WNT7A, WNT7B, WSCD1, WTIP, XYLT1, YAP1, YKT6, ZBP1, ZBTB42, ZBTB45, ZBTB46, ZBTB7B, ZC3H11B, ZC3H6, ZCWPW1, ZDHHC11, ZDHHC11B, ZDHHC12, ZDHHC7, ZDHHC8, ZFC3H1, ZFP36L1, ZFTRAF1, ZMIZ1, ZMYND11, ZMYND12, ZNF227, ZNF267, ZNF316, ZNF385A, ZNF414, ZNF444, ZNF467, ZNF513, ZNF565, ZNF575, ZNF605, ZNF618, ZNF707, ZNF716, ZNF750, ZNF77, ZNF778, ZNF875, ZNFX1, ZNRF3

Column: OncolRes-31-28791-s001.doc-5-Gene_Name
Caption: Overlapped genes obtained from intersection of RNA-seq and ChIRP-seq dataset
Genes (185): ABCG5, ABO, ACTL7B, ACTN3, ADAM30, ADHFE1, ADORA2A, AHRR, ALPK3, ARC, ASGR1, ASIC3, ASIC4, ASTL, ATAD3C, ATF3, ATP1A2, AZU1, B3GALT4, BAIAP2L2, BHLHE41, C12orf57, C20orf204, C8G, CABP4, CABP7, CD7, CEP295NL, CFAP141, CHD5, CHRNA4, CIDEA, CKM, CLCN1, COL20A1, COX6B2, CPN2, CREB5, CSKMT, CTCFL, DEPP1, DLK1, DNAJB8, DPEP1, DRC11L, DRICH1, EDN2, EFCAB6, EMC10, FAM186A, FAT3, FCGBP, FOXE3, GADD45A, GADD45B, GARIN5B, GFRA3, GGTLC2, GLT6D1, GNB1L, GNLY, GOLGA6A, GOLGA6B, GPR52, GPT, GRK1, GSC2, GYS2, HIPK4, HK3, HMCN2, HRH3, IER5L, IL2RB, IQCN, KCNN3, KIF5A, KIRREL2, KLHL40, KRT14, KRT36, LCN12, LDB3, LDLRAD4, LEKR1, LGALS4, LHX3, LRRC14B, LRRC43, LRTM2, LTB, MASP1, MCHR1, MMP12, MUC12, MUC2, MUC20, MYBPC3, MYH11, MYL5, MYLK2, MYO1G, NGFR, NLRP12, NOTCH2NLA, NPC1L1, NPHS1, NPIPA7, NPIPB12, NPIPB6, NR1D1, NR5A1, NTRK1, NUTM2E, OIT3, ORM1, OSM, OTOF, PDE2A, PDE6G, PECAM1, PERM1, PFKFB4, PKD1L1, PLA2G2F, PLEKHD1, POU2F2, POU5F2, PRDM12, PTCH2, PTPRN2, RASD1, REC8, RPS6KL1, RSPH10B, RSPH6A, SAP25, SBK2, SCG2, SCRT1, SEMA4A, SIK1, SLC34A3, SLC4A5, SLC6A3, SLC6A4, SNAI1, SNAI3, SPACA6, SPACDR, SPATA32, SPDEF, SPIB, SPOCK2, SPTBN5, SRL, SSTR3, SSUH2, STAB1, STPG3, STPG4, SYNGAP1, TAS1R2, TCAP, TEX101, TEX22, TEX29, TEX35, THBS2, THOC6, TMEM150B, TMEM240, TNFRSF4, TNXB, TPPP, TSSK2, TTLL10, UNCX, WDR97, WFIKKN1, WFIKKN2, ZBP1, ZDHHC11, ZDHHC11B, ZNF750
